Paper: PMC6726894
Gene lists read by software from the paper's tables and supplementary files (Rummagene). Names were converted to human gene symbols, whatever the organism studied; row order is not kept.

Column: EMBR-20-e48084-s005.xlsx-QuickGO_Annotation_H_sapiens-Symbol
Caption: and network parameter analysis‐based pruning. The custom list of mechano‐related proteins (Tables EV3 and **EV4**)  Table EV4  Click here for additional data file
Genes (216): NFKB1 GCLC TNFRSF8 BAD CASP1 NFKBIA NTRK1 KALRN LTBR ENDOG RAC1 KCNA1 CXCL10 CASP8AP2 RETN TLR8 FOSL1 TLR3 MAPK14 CLCN6 TTN RPS6KB1 PSPH HTT TMC1 INHBB HABP4 TIFAB PKD1 TLR7 SMPD2 PCDH15 TGFB1 PKDREJ MAPK9 NEUROG1 HTR2A DCN CCNB1 ATP1A1 MBD2 FAS SLC38A2 CITED2 ANGPT2 ENG CRADD ASIC3 AQP1 JUNB DENND5B KCNK4 LOXHD1 KCNA5 MMP7 USP53 GADD45A PKD1L1 CASP8 ARHGDIA GATA4 DMD PIEZO1 MAPK3 TNFSF14 BTG2 TGFBR2 PKD2L1 FOS CD40 WNT11 CYBA CASP2 XPA FYN TNFRSF10B SOX9 IL13 FOSB DAG1 JUND CHRNA9 P2RY1 MAP3K14 MYD88 ANO3 PTPRQ IHH TMC2 ASIC2 HDAC4 IGFBP2 LHFPL5 PDZD7 ANKRD23 KCNC1 PKD1L3 LRP11 EGFR AGT MAP3K2 DENND5A SLC9A1 ETS1 FADD STRC POSTN COL11A1 ABHD12 THBS1 CHRNA10 KCNJ2 PDE2A AKT1 STRBP ASNS RYR2 NPPA MAP2K4 EDN1 GDF5 SRC SOST PKD2 P2RX3 TLR4 MPO FOXP2 TLR5 SLITRK6 MKKS BCL10 TRPA1 TNFRSF1A HPN SLC2A1 SHANK3 CCL2 COL3A1 UCN PIEZO2 ETV1 MAP3K1 SCEL PTGS2 BAG3 ATP8A2 ERCC8 NRXN2 CHI3L1 SERPINE2 MAG BDKRB1 TRPV4 CNN2 RAF1 MEIS2 ITGA2 P2RX7 CNTNAP2 PKD1L2 TACR1 CXCL12 SLC8A1 IRF1 PPL MTPN BGLAP CAV3 PTCH1 SCN1A COL1A1 MMP14 TNFRSF10A BNIP3 BDKRB2 MAPK8 RELA GPI KIT ACTA1 BAK1 IL1B IL6 SCX PTK2B GLI2 CSRP3 KCNK2 XPC NRXN1 NPPB TXNIP BMP6 TNC SLC26A5 JUN PTPN11 TMEM150C ANKRD1 PKD2L2 DCANP1 SLC1A3 CASP5 SUN1 RCAN1 TCAP PTGER4 STRA6 DRD2 JUP PHF24 CHEK1 ATP1A2 GJA1 PPARG

Column: EMBR-20-e48084-s005.xlsx-Uniprot_Annotations_H_sapiens-Gene_names_primary
Caption: and network parameter analysis‐based pruning. The custom list of mechano‐related proteins (Tables EV3 and **EV4**)  Table EV4  Click here for additional data file
Genes (323): CASP3 INHBB CLIC5 ETS1 MYD88 CHD7 CHRNB2 ENG LRIG2 CACNA1D MMP14 MYO6 JUND ACTA1 OTOG TLR8 SUN1 SIX1 CNN2 GDF5 MYO7A ACTN3 ANGPT2 IGFBP2 WDR1 ATP8B1 POU4F3 SOST ASIC2 EML2 PTGS2 GPI HOXA1 MBD2 IRF1 BIRC5 JUP MARVELD2 TH SOD1 ENDOG GRXCR1 CASP8 CAV3 RAF1 CXCL12 MMP7 TBL1X CXCL10 CLCN6 DENND5B GABRB2 PKD1L2 TLR5 USP53 KCNK2 CHRNA9 FOSL1 CASP1 DENND5A P2RX3 PGAP1 ANKRD1 COL11A1 TXNIP SERPINE2 TNFRSF10B COL1A1 BAK1 SLC17A8 ZNF354A KCNQ4 BCL10 EGFR GCLC EYA4 POU3F4 P2RY1 CASP5 IL6 SNAI2 JUN CCL2 GJA1 ASIC3 ATP6V0A4 MAP3K2 TBX1 CRYM TRPA1 BAG3 MBP SOX9 GADD45A PAX3 ALDH7A1 PKD1L1 CCNB1 MYO3A ESPNL PHF24 GATA4 KCNC1 TNFRSF8 NFKB1 CASP8AP2 KCNE1 GJB2 CCDC50 MKKS TNFSF14 NDP TIMM9 THRB BDKRB1 LRP11 DCDC2 HOMER2 ITGA2 BTG2 GJC3 SERPINB6 GABRA5 PDZD7 NHERF1 PKD2L2 WHRN TACR1 ABHD12 MAPK3 USH1G NPPA MAPK9 FZD4 DNM1 LRIG1 MYH14 TLR7 OTOA TMC2 ATP2B2 AQP1 CYBA MPO SLC52A3 FBXO11 NTRK1 TNFRSF10A OTOS EDN1 POSTN MYO3B RAB3A PTPN11 KCNK4 TPRN UCN SLC8A1 TMC1 JUNB RAC1 MAP3K14 CHI3L1 AGT COL3A1 TCAP MAPK8 ESPN NIPBL BAD GSDME ADGRV1 KCNA1 CHRNA10 ASNS P2RX2 ICAM1 MTPN FADD IL13 RPS6KB1 PSPH SLC26A4 DRGX PTCH1 TTN DAG1 ATP8A2 SOBP WFS1 MEIS2 TLR3 TRPV4 SMPD2 CD40 OTOR COL11A2 TNC RYR2 SCN1A TMIE PTGER4 COL2A1 BARHL1 STRC CDH23 TIMM13 GLI2 CRADD GABRB3 SRC BMP6 OTOF HABP4 GRXCR2 ATP6V1B1 TLR4 DMD KCNQ1 TRPV1 CLRN1 P2RX7 AKT1 PIEZO1 HTR2A FOSB CDKN2D FYN MYH7 PKD2L1 DIAPH1 PPARG LRP2 WNT11 FGFR1 POU4F2 CNTN5 NFKBIA IL1B PDE2A XPA ANO3 LTBR TGFBR2 RETN SPTBN4 LOXHD1 MAP3K1 SPRY2 CASP2 FOS ATP1A1 PKD2 OTOGL SCX USH2A KCNA5 CEACAM16 KIT ERCC8 MAP2K4 ATP1A2 IFNG RIPOR2 IHH NAV2 PCDH15 HPN KALRN PJVK TGFB1 SRRM4 CHEK1 KCNJ2 COL4A3 CSRP3 TMEM150C MYO15A HEXB COCH CEMIP RPL38 RELA SLC38A2 THBS1 HDAC4 ANKRD23 USH1C BNIP3 LHFPL5 GPX1 SLC26A5 TECTA GJB6 MAG MYO1A TUB TIMM8B TFAP2A BGLAP PTK2B PKD1L3 XPC TSPEAR PKDREJ SLC1A3 TMPRSS3 NDUFB9 NPPB TNFRSF1A PKD1 EYA1 SLITRK6 GRM7 LRTOMT CDKN1B SLC9A1 PIEZO2 SLC2A1 DCN TIMM10 FAS MAPK14

Column: EMBR-20-e48084-s005.xlsx-Unique_mecano_related_proteins-Gene_names_primary
Caption: and network parameter analysis‐based pruning. The custom list of mechano‐related proteins (Tables EV3 and **EV4**)  Table EV4  Click here for additional data file
Genes (343): ASIC3 TLR5 GRXCR1 TCAP P2RX7 GSDME CHD7 TBX1 GJB6 ERCC8 FZD4 TFAP2A SPRY2 ATP8B1 OTOS LRIG2 AGT CRYM LRP2 PSPH MBP CLCN6 PDE2A BARHL1 EDN1 CDH23 TMEM150C LOXHD1 SCEL BCL10 GABRB2 PPARG WHRN THBS1 MAP3K14 BDKRB2 RAC1 TMPRSS3 ENG RELA PKD1 PPL AQP1 ASNS FBXO11 DCDC2 MYO7A EYA4 ATP6V0A4 IL1B LHFPL5 MTPN KCNK4 HPN RCAN1 PDZD7 SLC52A3 GLI2 TECTA XPA TLR4 SUN1 JUND ASIC2 DRGX OTOF SIX1 RETN ATP1A1 JUN MAPK8 TTN KCNA1 ATP2B2 SLC26A4 CLIC5 MPO TIMM9 TRPV1 CASP3 MAG COL11A1 COL3A1 KIT SLITRK6 SCN1A CLRN1 DENND5B CASP5 DIAPH1 GATA4 FOXP2 TGFBR2 BIRC5 SLC8A1 GPX1 NPPB RAF1 NRXN2 GRM7 KCNA5 STRC MYO3B CCL2 CEACAM16 TMC2 IHH IRF1 ANO3 NFKBIA MYO3A SOX9 CDKN1B RPS6KB1 BDKRB1 TGFB1 TBL1X PKD2L2 DENND5A MAP2K4 CHEK1 SMPD2 SNAI2 PTGS2 XPC ETS1 SLC17A8 POU4F2 ANGPT2 MYO6 ACTA1 SHANK3 JUNB BAG3 ATP6V1B1 FOSL1 TNFRSF10A TMIE MYO15A GDF5 MBD2 CHRNA9 SLC2A1 NDP KCNE1 ARHGDIA COL11A2 HOMER2 ACTN3 ITGA2 ADGRV1 COCH CAV3 SLC38A2 FAS CYBA SOD1 KCNJ2 IFNG SRRM4 OTOA CXCL12 P2RX2 OTOG SERPINE2 TIMM13 POU3F4 TNFSF14 WFS1 FGFR1 NHERF1 ENDOG HEXB USH1C PGAP1 GRXCR2 RYR2 CXCL10 CASP8AP2 MAPK3 PIEZO1 TUB GADD45A TRPA1 BMP6 STRBP HTR2A DAG1 MYH14 CACNA1D USH2A ESPN MAP3K2 P2RX3 CD40 PTK2B RIPOR2 JUP PKD2 HTT HOXA1 PIEZO2 SRC DMD PJVK CASP2 TXNIP NIPBL LRTOMT KCNQ4 BAK1 PKD2L1 USH1G PCDH15 PKD1L2 CNN2 CNTNAP2 PKD1L1 ALDH7A1 COL1A1 USP53 GABRB3 PKDREJ CCDC50 MMP14 SLC1A3 NFKB1 MAPK14 KCNC1 ATP8A2 GJA1 SLC26A5 BNIP3 PKD1L3 MYO1A TLR7 TSPEAR CITED2 EYA1 DNM1 SOBP TACR1 MYH7 IL13 CHI3L1 P2RY1 FOSB ANKRD23 TNFRSF1A NAV2 CHRNB2 HABP4 LRIG1 TNFRSF8 TPRN IGFBP2 UCN NRXN1 CEMIP EML2 TNC POSTN HDAC4 FADD LRP11 COL2A1 BGLAP PAX3 IL6 WNT11 MAP3K1 TRPV4 GJC3 RAB3A NPPA CRADD KCNQ1 CHRNA10 AKT1 SPTBN4 FYN GABRA5 MEIS2 CDKN2D DRD2 MMP7 NEUROG1 PTPRQ CASP1 BTG2 SERPINB6 TNFRSF10B TLR3 WDR1 PTGER4 GPI ETV1 MKKS EGFR GJB2 CSRP3 ZNF354A LTBR TIMM8B NTRK1 FOS MYD88 BAD NDUFB9 STRA6 KALRN TH ANKRD1 GCLC DCANP1 TIFAB OTOGL RPL38 SOST MAPK9 POU4F3 ICAM1 TLR8 CASP8 ABHD12 INHBB DCN PTCH1 COL4A3 MARVELD2 CNTN5 TIMM10 SLC9A1 THRB ESPNL TMC1 OTOR ATP1A2 SCX CCNB1 PTPN11 KCNK2 PHF24

Column: EMBR-20-e48084-s004.xlsx-Nodes_table-Unnamed_3
Caption: BIOGRID database (http://thebiogrid.org/, release archive 3.4.156; 49) with PSIQUIC retrieval. The resulting interaction Table (**Table EV3**)  Table EV3  Click here for additional data file
Genes (150): NFKBIA SERPINB6 THBS1 PPL TIMM8B SLC2A1 SCEL FADD TIMM9 ICAM1 CASP2 MAPK9 PRKD2 TGFB1 COL2A1 ETV1 CDKN1B SOD1 CASP3 BAK1 EGFR KALRN SP1 IGFBP2 SPTBN4 RPL38 TRPV4 COL3A1 MYD88 AKT1 TLR4 CD40 MAG TLR5 SLC8A1 MYO7A STRA6 HNF4A CDH23 RPS6KB1 GPI MYH7B TNFRSF1A MAP2K4 PKD1 DMD FOXP2 TCAP TGFBR2 HDAC4 RAF1 RAB3A P2RY1 CASP1 COL1A1 ANKRD23 MAP3K2 RAC1 LTBR TH HEXB KCNA5 ASNS TXNIP TLR7 MAPK3 PIGM FLG NDP MBD2 CHRNA9 PPARG AQP1 CCNB1 KIT TNFRSF10B CASP8AP2 TIMM10 TTN LRIG2 MYH14 CRADD PTGS2 MTPN BCL10 ENDOG DAG1 BAG3 FOSB DIAPH1 ARHGDIA TIMM13 ATP2B4 PIGV MAP3K1 FAS BAD PKD2 RNASE1 JUN PTPRR GATA4 TNFRSF10A CHEK1 NPPA NHERF1 NTRK1 AHR NR2F1 MBP HTT TNFSF14 JUP PPARA BDKRB2 JUNB TLR3 USF1 FYN MAPK8 LIG1 MEIS2 CCDC50 PTGER4 IRF1 SPRY2 JUND DNM1 PSPH MYO6 TRPV1 PTK2B NPPB RHBDF1 FOSL1 ALDH7A1 WDR1 CASP8 USH1C CITED2 FOXI1 HIF1A THRB FASN TFAP2A GSDME IL1B BIRC5 ACTA1 RELA
